Gene lists read by software from the paper's tables and supplementary files (Rummagene). Names were converted to human gene symbols, whatever the organism studied; row order is not kept.

Genes (23): APC, ATM, AXIN2, BARD1, BRCA1, BRCA2, BRIP1, CHEK2, DICER1, GALNT12, MEN1, MSH2, MSH3, MSH6, MUTYH, NBN, NF1, PALB2, PMS2, POLD1, RAD50, RAD51D, RNF43
Column: cancers-15-05762.nxml--Gene
Caption: 253 by June 2023. We also identified VUSs that had conflicting data on ClinVar (**Table 5**)  VUSs with conflicting data on ClinVarAPCATMAXIN2BARD1BRCA1BRCA2BRIP1CHEK2DICER1GALNT12MEN1MSH2MSH3MSH6MUTYHNBNNF1NHTL1PALB2PGDFRAPMS2POLD1RAD50RAD51DRNF43

Paper: PMC10742236
